Paper: PMC11788921
Gene lists read by software from the paper's tables and supplementary files (Rummagene). Names were converted to human gene symbols, whatever the organism studied; row order is not kept.

Column: SC-016-D4SC06903J-s001.pdf-2-Atom_site_label
Genes (7): C12orf57, C3, C4A, C5, C6, C7, C9

Column: SC-016-D4SC06903J-s001.pdf-5-Atom_site_label
Genes (9): C12orf57, C2, C3, C4A, C5, C6, C7, C9, PLAC8

Column: SC-016-D4SC06903J-s001.pdf-6-H
Genes (9): C2, C3, C4A, C5, C6, C7, C9, FOXRED1, FUT1
